Paper: PMC12485668
Source: Rummagene, which extracts columns of genes from supplementary tables. Genes are given as human symbols even where the study used another organism, and not in the table's order.

Column: FEB4-15-1599.nxml-Table_1-Unnamed_0
Genes (20): CCL11 FGF7 PLA2G2A SFRP2 APOE FGFR4 MFAP5 LEPR COL4A1 NPNT CD34 A2M COL1A1 ELN FST ITGA8 APOD PDGFRA SERPINF1 LIMCH1

Column: FEB4-15-1599.nxml-Table_2-Unnamed_0
Genes (33): COL3A1 CCL21 PI16 C7 CXCL12 PDGFRA COL11A1 VCAM1 PLA2G2A APOD RBP1 CCL4 TAGLN CD34 CXCL14 MKI67 COL10A1 CXCL2 PRG4 GREM1 CXCL1 POSTN COL1A2 MMP11 CFD COL1A1 FAP CTHRC1 STAR TUBA1B BGN RGS1 COL5A1
